Gene lists read by software from the paper's tables and supplementary files (Rummagene). Names were converted to human gene symbols, whatever the organism studied; row order is not kept.

Genes (34): CDKN1A, TKTL1, SOX9, DLGAP5, BTG2, ALDH2, ITGB1, SCG3, EPCAM, RRM2, VWF, ANLN, KIT, RASL11A, PMAIP1, UCHL1, DMRT1, MAEL, TPT1, CENPF, KIF2C, TCF7L1, HSD17B3, MYH11, CD14, GINS2, TNFRSF8, CITED2, TRIM36, UHRF1, SV2C, CDC20, CTSV, MKI67
Column: VMS3-10-e1348.nxml-TABLE_1-Official_symbol

Paper: PMC10790506
